Gene lists read by software from the paper's tables and supplementary files (Rummagene). Names were converted to human gene symbols, whatever the organism studied; row order is not kept.

Genes (385): A2ML1, ABCA4, ABTB2, ACACB, ACHE, ACLY, ACO1, ACSBG1, ACTR8, ADAMTS3, ADAMTS7, ADCY7, ADGRD1, AHDC1, AHNAK2, AKAP8, ALPP, ALS2CL, AMDHD1, AMMECR1, ANGPT2, ANKRD11, APC, ARSJ, ARSL, ASAP2, ASB7, ASCC2, ATG16L1, ATP10B, ATP13A2, ATP1A2, ATP1A3, ATP2A3, ATP2B4, ATXN1, B3GALT6, B3GNT6, BAIAP3, BHLHE40, BICD1, BICRA, BIRC6, BMPER, BPTF, C22orf42, CACNA1C, CACNB2, CAMSAP1, CAP2, CAPN15, CARD6, CARD8, CARMIL3, CCDC80, CCKBR, CCR7, CD248, CDH15, CDH22, CDK4, CELSR1, CELSR2, CEP85, CHD2, CHID1, CHST6, CIB1, CIMIP2B, CKAP5, CLASP1, CLCN7, CLEC18B, CLPTM1, CLTCL1, CNP, CNTN2, CNTNAP1, COL4A2, COL8A2, COMMD7, COQ4, CPA5, CPNE7, CRYBB2, CRYBG3, CSF2RB, CTC1, DAB2IP, DBNDD1, DCP1B, DCX, DDX56, DEFB132, DGCR2, DIXDC1, DMPK, DNAH1, DNAH17, DNAH6, DPEP3, DPP3, DPYSL5, DSCAM, DTNA, DTX1, DUS3L, DUSP5, E4F1, EEF1D, EEF2KMT, EIF2B4, EIPR1, ELANE, ELOA, EVPL, EXOC3L1, FAM168B, FAT1, FBXL19, FBXO15, FBXW5, FER1L6, FES, FGFR1, FGFR2, FGFR3, FHIP1A, FLCN, FLG, FLG2, FLNC, FMNL1, FOXA3, GAK, GCGR, GCK, GCKR, GDA, GNA15, GNAO1, GPAA1, GPC2, GPR50, GPR65, GRID1, GSG1, HCN4, HELZ2, HK3, HMOX1, ICOSLG, IGLL5, IGSF8, IL11RA, INSR, IRF2BP1, IRF6, ISLR, ITPR3, JAKMIP3, JCAD, KALRN, KCND3, KCNG4, KDM2A, KDM2B, KDM4A, KDM4E, KHNYN, KIF4B, KLHL20, KLHL25, KLHL3, KRABD3, KRT32, KRT86, KRTAP10-12, KRTAP10-6, LDB3, LLGL2, LMF1, LMO7, LRP5, LRRC10, LRRC37A3, LRRC66, LRRK1, LTB4R2, LTBP2, LTF, LUC7L, LYG1, LYZL1, MAB21L1, MAGI2, MAP1B, MAP7D1, MC1R, MC3R, MCAM, MCOLN1, MEF2C, METTL2B, MGAT3, MICALL2, MINDY4, MLLT10, MON1B, MRC2, MTG2, MUC17, MUC19, MYCBP2, MYCBPAP, MYH7, MYLK, MYO7A, MYO9B, MYT1, NCKIPSD, NDST1, NDUFA9, NECTIN1, NFATC1, NFKB2, NLGN3, NOM1, NOTUM, NPAS2, NR4A2, NRAS, NRP2, NRXN3, NSMCE2, OBSCN, OBSL1, OGFOD2, OR10T2, OR51V1, OR6T1, OSTC, OTOF, P2RX2, P3H1, PACSIN3, PCDHA3, PCSK9, PDE6B, PGAP3, PHF13, PHLDB1, PIAS4, PIK3C2B, PKD1L2, PLCD1, PLCG1, PLEC, PLEKHB1, PLEKHH1, PLXNA3, POLR2A, POLR2L, PPARD, PPP1R16A, PPP6R2, PRICKLE2, PRODH, PSAP, PSMC5, PTGS1, PTPN14, PUS10, QPCT, RAB40C, RAC3, RAET1G, RBM15, RDH8, RECQL4, REPIN1, RERE, RFTN2, RGS12, RHOT2, RHOV, RNF151, RNF213, ROR2, RPS5, RPTN, RUSC2, RXRA, RYR1, SACK1C, SALL3, SBF1, SCN2B, SCTR, SDF4, SDK1, SEC16A, SERPINB2, SGSM2, SH2D2A, SHANK1, SHF, SHKBP1, SHROOM2, SIPA1L2, SLC12A4, SLC17A9, SLC18A1, SLC2A11, SLC41A1, SLC5A2, SLC6A4, SLFN11, SMAP1, SMOX, SMPDL3B, SORBS2, SPAG17, SPTA1, SPTB, SREBF2, SRF, SRRM2, SRRM5, STAB1, STARD3, STK39, STX1A, SULT2B1, SUPT6H, SYNGR1, TAOK1, TBC1D4, TBC1D9, TENM4, TEX14, TG, THRB, THSD7B, TKTL2, TMEM119, TMEM121, TMEM187, TMEM222, TMEM259, TMEM94, TNFRSF1A, TNNC1, TOX3, TPX2, TRERF1, TRRAP, TSPAN16, TUBGCP5, TYMS, UBASH3A, UBR4, UBTD1, UCP2, UNK, USP13, USP19, USP5, VCPIP1, WDR81, WWP2, ZBTB17, ZDHHC18, ZDHHC19, ZDHHC8, ZMYM3, ZNF135, ZNF334, ZNF469, ZNF574, ZNF592, ZNF628, ZNF676, ZNF710, ZNF862
Column: 41598_2023_46466_MOESM2_ESM.xlsx-P12-Gene_refGene
Caption: the median was 260 (SNV: 184, INDEL: 6; Fig. 1A, Supplementary Tables S1 and **S2**)  Supplementary Information 2

Genes (837): A3GALT2, ABCA8, ABCC12, ABCC8, ABHD11, ABHD15, ABT1, ABTB2, ACAA1, ACIN1, ACKR3, ACSL1, ACSL6, ACTB, ACTBL2, ACTC1, ACTL8, ACTN1, ADA2, ADAMTS13, ADAMTS6, ADARB1, ADAT3, ADCK5, ADCY1, ADCY5, ADD1, ADGRA2, ADGRE5, ADGRF3, ADGRG3, ADGRL1, ADISSP, AFG3L2, AGAP1, AHNAK, AHNAK2, AIP, ALAS1, ALDH16A1, ALDH18A1, ALDOA, ALG1, ALG12, ALMS1, ALS2CL, AMBRA1, AMIGO1, AMIGO3, ANKRD24, ANKRD52, ANKRD53, ANKRD6, ANO1, ANO8, ANXA9, AP2A1, APBA2, APMAP, ARHGAP22, ARHGAP33, ARHGEF28, ARHGEF33, ARHGEF4, ARID1B, ARMC6, ARMH3, ARRB2, ARSA, ASCC2, ASTL, ATG4B, ATP12A, ATP13A1, ATP2A3, ATP2B4, ATP6V1E2, ATP9A, ATP9B, BAHCC1, BBS1, BCAR1, BCL11B, BDH1, BEND3, BFSP2, BIRC7, BMP1, BMPR1A, BPIFB4, BRD10, BRD4, BRI3BP, BSN, C2orf42, C2orf78, C3, CABP2, CACNA1B, CACNA1D, CACNA1I, CAD, CALM2, CAMK2G, CAPN1, CAPN3, CASKIN2, CBLB, CCDC13, CCDC57, CCKBR, CCN1, CD1C, CD276, CD40, CDC40, CDC45, CDH6, CDK12, CEACAM21, CELSR1, CEP250, CFAP44, CFAP46, CFAP91, CHAD, CHD3, CHD6, CHD7, CHGA, CHRM4, CHRNA6, CHST2, CHST6, CIAO3, CILP, CILP2, CKAP5, CLDN19, CLIP1, CLIP2, CNKSR1, CNR1, CNTNAP5, COG8, COL15A1, COL18A1, COL4A1, COL6A1, COLGALT2, COPB2, COX10, CPAMD8, CPNE9, CPSF1, CPSF4, CRACR2A, CRNN, CROCC, CRTAC1, CSF1R, CSK, CSMD1, CSTF2T, CUBN, CUL9, CUX1, CYP1A2, CYP4F22, CYRIB, DAGLA, DBN1, DCHS1, DCHS2, DCLRE1B, DDX55, DET1, DGCR8, DHX34, DIDO1, DIP2A, DIP2B, DLGAP4, DLL3, DMPK, DNAAF5, DNAH1, DNAH11, DNAH17, DNAH2, DNAH9, DNAJB2, DNMT3B, DNTTIP1, DOCK5, DPEP2, DPP3, DQX1, DRD4, DSE, DSP, DUSP10, DUSP21, DUSP4, DVL2, DYNC1H1, DYNLRB1, DYNLT1, E4F1, EEFSEC, EEIG1, EFHC1, EHHADH, EHMT1, ELFN1, ELL, ELL3, ELMO3, ENAM, ENG, ENTHD1, EP400, EPHA10, EPHA2, EPHB3, EPHB4, ERICH3, ESR2, EXOC3L4, EXOC7, EXOSC2, FAM186A, FAM234B, FANCA, FANCF, FARP2, FASN, FBF1, FBRS, FBXO22, FCGRT, FCRL4, FDFT1, FGD5, FGFR3, FGR, FKBP9, FLG, FLNA, FLNB, FLNC, FLT4, FNDC1, FNDC5, FOXP2, FREM1, FRMD8, FSCN2, FSD1, FUS, GABBR2, GABRA6, GAL3ST2, GAL3ST3, GAS6, GATA3, GCDH, GDF5, GEMIN4, GGT1, GLCCI1, GMPR, GNA12, GNE, GNL3L, GOLGA2, GON4L, GPAA1, GPER1, GPNMB, GPR158, GPR179, GPR32, GPR37, GPR37L1, GPRC5C, GRAMD2B, GREB1, GRIA1, GRIN3A, GRK7, GRM1, GRM4, GTPBP8, H2AC1, H3C1, H4C6, HAPSTR1, HAVCR1, HDAC4, HDGFL1, HEG1, HELZ2, HES6, HEXD, HGFAC, HIP1R, HMCN1, HOMER3, HPCA, HPS6, HRAS, HRNR, HTR1E, HTT, IGF1R, IGF2BP2, IGSF10, IGSF22, IGSF8, IL18BP, INHBC, INPPL1, INTS1, IP6K1, IQCN, IRF4, IRF7, IRS1, IRX1, ITGA3, ITGB4, ITIH3, ITPR3, JCAD, KANK1, KAT5, KAT6B, KCNC4, KCNJ4, KCNK18, KCNMB3, KCNS2, KCTD14, KCTD8, KDM2B, KDM4B, KIAA0232, KIF26B, KIF2B, KIF3A, KLC2, KLHDC8B, KLHL24, KLHL30, KLKB1, KMO, KMT2D, KMT5A, KNDC1, KRT19, KRT40, KRT74, KRTAP10-4, KRTAP19-8, LAMA3, LAP3, LAPTM4B, LARP6, LCK, LCT, LHX4, LILRA1, LILRA2, LILRA6, LIMS2, LIN54, LINGO2, LMF1, LMNA, LONRF3, LOXL1, LRFN3, LRP10, LRP2, LRP3, LRP4, LRP5, LRP8, LRPPRC, LRRC14B, LRRK1, LRWD1, LTBP1, LTN1, LYZL2, MACF1, MAGEE1, MAGEL2, MAN1B1, MAP1S, MAP2K3, MAP4, MAPK8IP2, MAPK8IP3, MAST1, MATN3, MATN4, MAX, MCFD2, MCM6, MCM7, MED13, MED26, MEX3A, MFSD2A, MGAT3, MIB2, MICAL1, MINK1, MKI67, MMP15, MMP16, MMP17, MMP28, MOXD1, MPG, MPI, MPO, MRPS5, MRTFB, MSH2, MSH6, MSL3, MSN, MTA1, MTMR14, MUC17, MUC5AC, MUC5B, MUC6, MVP, MXRA5, MYBBP1A, MYCBP2, MYH7, MYL5, MYLK3, MYO18B, MYO1F, MYO5A, MYO5C, MYO7B, MYO9B, MYOC, NARS1, NBEAL2, NBPF10, NBPF12, NCAPD2, NCOR2, NDUFS3, NDUFS8, NECTIN1, NEU4, NFE2L1, NFIC, NFKB1, NHLRC4, NIBAN3, NID2, NISCH, NKD2, NLGN3, NLRP12, NLRP9, NMUR1, NOL4L, NOS1AP, NOSIP, NOTCH3, NOTUM, NR1I2, NR2F1, NR3C2, NRXN1, NRXN3, NSMF, NUP210, NUP98, NUTM2G, NYX, OBSCN, OBSL1, OCA2, OR10A2, OR10P1, OR1L3, OR2T12, OR2T6, OR4D2, OR51B5, OTOA, OTOG, P2RX2, P4HA2, PABPC4, PACS2, PADI2, PAMR1, PAPPA2, PAQR5, PARD6A, PARP10, PARP15, PARVB, PCDH10, PCDHA1, PCDHGC5, PCSK7, PDE1B, PDGFB, PDGFRL, PDXDC1, PFKL, PGA5, PGS1, PHF2, PHKG1, PHRF1, PIGQ, PIK3R5, PITHD1, PITPNM1, PKD1L3, PKDCC, PLAAT3, PLEC, PLEKHF1, PLEKHG4, PLEKHG4B, PLEKHJ1, PLEKHM2, PLVAP, PLXNB3, PML, PMPCA, PODNL1, POGZ, POLR2C, POMT1, POR, PPIL2, PPM1G, PPP1R3F, PPP2R2D, PRDM15, PRDM2, PRDM7, PRKRIP1, PROCA1, PROKR1, PRX, PSMD2, PTCH1, PTCHD1, PTGDS, PTGFRN, PTK2B, PTPN6, PTPRJ, PTPRK, PTPRM, PTPRU, PVR, PWWP2A, PWWP2B, PXDN, PZP, QRICH2, RAB35, RAB3IL1, RAB5C, RAI1, RAPGEF3, RAPH1, RARG, RASAL3, RAVER1, RBMXL3, RC3H2, RD3, RECQL4, RELN, RFPL3, RFX1, RGMB, RGS19, RGS3, RHBDF1, RHOJ, RHPN2, RIN3, RNF10, RNF150, RNF20, RNF208, RNF213, ROR2, RP2, RPRD2, RPS6KB2, RPS8, RSPRY1, RTL1, RUFY4, RUSC2, RUSF1, RYR1, SALL3, SAP130, SATB2, SBNO2, SCAMP4, SCARF1, SCFD2, SCNN1A, SCO2, SDHA, SDK1, SDK2, SEC31B, SEMA5B, SERPINB1, SERPINF2, SFSWAP, SGPP2, SH2B2, SH2D3C, SH2D7, SH3BP4, SH3BP5L, SHANK2, SHB, SHFL, SHQ1, SHROOM3, SIX2, SLC12A1, SLC12A3, SLC12A5, SLC17A4, SLC20A2, SLC22A13, SLC22A4, SLC22A5, SLC22A7, SLC27A5, SLC2A7, SLC32A1, SLC34A3, SLC35B4, SLC35C1, SLC37A1, SLC38A5, SLC75A1, SLC9A1, SLC9D1, SLIT3, SLX4, SMCR8, SMIM1, SNCG, SNRNP25, SNX17, SNX27, SOAT2, SOHLH1, SPACA1, SPATC1, SPG11, SPPL2B, SPTAN1, SPTBN1, SRCAP, SRF, SRRM2, SS18L1, SUGP2, SUSD6, SVOP, SYT5, SZT2, TAF1, TAF4, TANC2, TAS1R1, TAS1R2, TAS2R46, TAS2R60, TBC1D17, TBC1D21, TBKBP1, TBL3, TBX10, TBX4, TCF23, TCOF1, TEDC2, TENM1, TENM3, TENM4, TENT5B, TESK2, TFE3, TG, TGIF2, TGM6, THAP12, TLN2, TLR9, TMBIM1, TMEM147, TMEM201, TMEM44, TMEM63A, TMEM8B, TMPRSS2, TNC, TOPAZ1, TOPBP1, TOR1AIP1, TOX2, TRAF7, TRANK1, TRERF1, TRIB2, TRIB3, TRIL, TRIM3, TRIM50, TRIM64B, TRPM3, TRPM8, TRRAP, TSC22D4, TSPAN9, TTN, TUBA4A, TUBB3, TUBGCP5, TYK2, TYW1, UBQLN3, UCP1, UGT8, UHRF1, UNC5C, UPF1, USP17L7, USP19, USP21, USP24, UVSSA, VANGL2, VASP, VDR, VEGFC, VIL1, VPREB1, VPS16, VPS8, VRTN, VSIG10L, VSIR, VTN, WARS1, WDR24, WDR82, WDR90, WDTC1, WEE2, WFDC5, WNK2, WNK3, WNT3, WNT9A, WWC3, WWP1, XCR1, XKR4, XKR6, XPNPEP1, XPNPEP2, XPO6, YLPM1, YPEL1, ZBED6, ZBTB42, ZBTB45, ZBTB7A, ZC3H12C, ZC3H4, ZCCHC14, ZFHX2, ZFP37, ZFPM1, ZFTRAF1, ZG16B, ZKSCAN7, ZMYND10, ZNF235, ZNF256, ZNF275, ZNF280B, ZNF317, ZNF318, ZNF414, ZNF429, ZNF438, ZNF48, ZNF517, ZNF579, ZNF628, ZNF648, ZNF653, ZNF689, ZNF76, ZNF764, ZNF783, ZNF827, ZNF831, ZNF865, ZP4, ZSCAN21, ZXDB, ZYX
Column: 41598_2023_46466_MOESM2_ESM.xlsx-P13-Gene_refGene
Caption: the median was 260 (SNV: 184, INDEL: 6; Fig. 1A, Supplementary Tables S1 and **S2**)  Supplementary Information 2

Genes (573): AAK1, ABCA2, ABCA4, ABCA7, ABR, ACAP3, ACIN1, ACKR3, ACO2, ACSBG1, ACSM2B, ADAMTS12, ADAMTS5, ADCY5, ADGRL3, ADPRHL1, AGAP2, AGO2, AGPAT2, AHDC1, AHNAK2, AIFM3, AMDHD2, ANG, ANGPTL7, ANKRD24, ANKRD36C, ANKRD9, ANO3, AOC3, AP2A1, APBA2, APOL1, AQP1, ARHGAP32, ARHGAP45, ARVCF, ASIC1, ATG4D, ATN1, ATP13A5, ATP2B2, ATP2B3, ATP9A, ATR, AXL, B3GAT2, BACE1, BCAP31, BEAN1, BICD2, BICDL2, BIRC3, BIRC6, BMP7, BNC2, BSN, BTBD2, BTBD9, BTNL8, BUD13, C10orf120, C1R, C1orf116, C2CD4C, C4BPA, CACNA1C, CACNA1S, CACNA2D2, CACNA2D4, CALHM1, CALML3, CARD19, CASK, CAV3, CBX2, CCDC71L, CD27, CD40, CDC20, CDC42BPA, CDH1, CDH23, CDH5, CELF6, CELSR2, CEP170, CEP290, CERCAM, CERK, CHD1, CHD3, CHRM5, CIDEA, CLEC16A, CMYA5, CNOT8, COL11A1, COL18A1, COL22A1, COLEC11, COMT, COQ8B, CPAMD8, CPLANE2, CPN2, CR1, CRACD, CREB3L4, CREBRF, CSF1R, CSMD1, CSPG4, CTTNBP2NL, CUL4A, CYP11A1, CYP2E1, CYP4A22, CYSRT1, DCAF4L2, DDX42, DDX52, DEFB132, DENND4B, DENND6A, DES, DMKN, DNAH17, DNAH6, DNAH8, DOK7, DOP1B, DPF2, DSC2, DSCAM, DSCAML1, DUSP7, DYNC1H1, DYNLRB1, ECE2, ECT2L, EGFR, EHMT1, EIF2AK1, EIF4G1, ENTPD6, ENTPD8, EPHB2, EPN1, EPS8L2, ERAP2, ESPL1, ESX1, F7, FAM47B, FAT1, FAT4, FBN3, FBXL6, FBXO25, FBXO8, FCMR, FGF16, FGFR4, FHAD1, FITM2, FKBP10, FKBP2, FLOT2, FLT4, FMO1, FOXN1, FRMD4A, FRYL, FTSJ1, FXR1, FYN, FZR1, GABRR1, GALNT2, GANC, GAREM2, GBP1, GCN1, GDPGP1, GEMIN4, GGNBP2, GOLGA6L4, GPAT2, GPATCH3, GPR179, GPRC5B, GRIA4, GTF2IRD1, GZF1, HAS1, HEATR5A, HECTD1, HJURP, HKDC1, HNRNPC, HNRNPM, HNRNPUL1, HPCAL4, HPS1, HPSE2, HS3ST2, IDH3G, IFITM2, IFT172, IGLON5, IL1RAPL2, IL31, IL36A, IL4I1, ILK, IPO11, IPO8, IRAK1, IRS1, IRS2, ITGA11, ITGA6, ITIH5, ITPKC, ITPR1, ITPR3, JAG1, JAKMIP3, JCAD, JMJD6, JPH1, KANSL2, KAT2B, KCNA5, KCNA7, KCNJ15, KCNJ5, KCNK16, KCNN1, KCNV2, KCTD7, KDM4C, KDM5B, KICS2, KIF21B, KL, KLHDC7A, KLHL22, KLHL25, KMT2B, KMT5B, KRT9, KRTAP13-1, KYAT1, LAGE3, LAMA5, LAMP5, LARGE1, LASP1, LENG8, LGALS3, LHX6, LIMK1, LIPH, LLGL2, LMBR1L, LOXL4, LPCAT1, LRIG3, LRP1, LRP3, LRP5, LRP6, LRRC4, LRRC75A, LRRFIP2, LZTS1, MAGEC3, MAN1B1, MAN2B1, MANSC1, MAP2K7, MAP3K11, MAP4K1, MAPK8IP1, MASP1, MAST1, MATK, MBD3, MEF2D, MEPCE, MGAT5B, MICAL3, MIOX, MITD1, MKRN2, MMP21, MOB3C, MORC2, MPP2, MSLN, MTHFR, MTOR, MUC16, MUC2, MUC4, MUC5B, MUC6, MXRA5, MYADM, MYBBP1A, MYBL2, MYH3, MYO15B, MYO9B, MYORG, NAPEPLD, NARS1, NATD1, NBEA, NBEAL2, NEB, NEFH, NEUROD1, NF1, NFRKB, NIBAN2, NIM1K, NKPD1, NLGN2, NLGN3, NLRX1, NOC2L, NOL9, NOS2, NOTCH1, NOTCH3, NPAP1, NPHP4, NR1H2, NRAP, NRAS, NYX, OBSCN, OGDH, OGFOD3, OOEP, OR10J1, OR10R2, OR13C8, OR2M7, OR2T33, OR4C3, OR4K13, OR4M1, OR51B4, OR51B6, OR52K2, OR5B21, OSBPL7, OTOP2, OTUD4, P2RY2, PAAF1, PALM2AKAP2, PAPPA2, PARP12, PARVA, PCDH11X, PCDHB12, PCK2, PCNX3, PCSK1, PDIA5, PELI2, PEX6, PGAP3, PGGHG, PHF2, PHGDH, PIERCE1, PIEZO1, PIGG, PIGM, PIK3CG, PITPNM2, PIWIL4, PKHD1, PKP4, PLAGL2, PLCD3, PLCE1, PLEC, PLPPR2, PLXNA4, PML, POGZ, POLG, PP2D1, PPARD, PPHLN1, PPL, PPP1R16A, PPP1R7, PRAMEF2, PRDM1, PRKD1, PRKD2, PRNP, PRPF8, PRPH2, PRSS48, PRUNE2, PSEN1, PSMC3IP, PTK2B, PTOV1, PTPA, PTPN21, PTPRE, PTPRH, PTPRK, PTPRM, PXN, PYDC2, PYGB, RAB11FIP3, RAI1, RASGRP2, RCBTB2, RECQL4, REEP2, RGSL1, RHD, RHOH, RIMBP2, RNF213, RTTN, SAMHD1, SAR1A, SCAF1, SCRIB, SDHA, SDR9C7, SDS, SENP7, SEPTIN4, SERF2, SETD1B, SETD2, SF1, SGSH, SH2D5, SH3BP4, SHROOM4, SIK3, SLC12A5, SLC12A7, SLC22A2, SLC43A2, SLC47A2, SLC4A5, SLC6A18, SLC6A8, SLC7A11, SLC7A14, SLC9A2, SLFN5, SLITRK5, SMG6, SNAI3, SNPH, SNTB1, SOAT2, SORBS1, SOX13, SPATA20, SPATA31D1, SPEF1, SPEN, SPG7, SPINDOC, SPTBN1, SPTBN2, SRRM2, STARD8, STC1, STX2, SUPT20HL1, SUPT20HL2, SV2C, SVEP1, SYBU, SYDE2, SYNE1, SZT2, TAF5L, TANGO2, TBKBP1, TBX15, TEX38, TFEB, TG, THAP3, TICAM1, TJAP1, TLE2, TLL2, TM9SF4, TMEM115, TMEM132E, TMEM210, TMEM270, TMEM54, TMEM62, TMEM72, TMEM87A, TNFRSF21, TOGARAM2, TOP2A, TPM4, TPPP, TRADD, TRIM3, TRIP6, TSPAN14, TTBK1, TTN, TYK2, U2AF2, UBR1, ULBP2, ULK3, UNC80, UPK3B, UQCR11, USH1C, USH2A, USP42, VIT, VPS13D, VSTM4, WBP2, WDR5, WDR86, WNK2, WNK3, WNT11, WWOX, XKR5, YBX3, YY1AP1, ZBED4, ZBTB7A, ZC3H12D, ZFHX3, ZFYVE28, ZHX3, ZNF185, ZNF236, ZNF24, ZNF275, ZNF282, ZNF318, ZNF445, ZNF469, ZNF595, ZNF776, ZNF862, ZNF865, ZSCAN25, ZSWIM9
Column: 41598_2023_46466_MOESM2_ESM.xlsx-P14-Gene_refGene
Caption: the median was 260 (SNV: 184, INDEL: 6; Fig. 1A, Supplementary Tables S1 and **S2**)  Supplementary Information 2

Genes (202): ABCA4, ABCC10, ACAN, ACTL7B, ACTN2, ACTN4, ADGRL1, AMIGO1, AP5S1, APBA1, APBB1IP, APC, ARSJ, ATG2B, ATP13A3, ATP2B2, ATXN2, AUP1, AURKAIP1, AVIL, AXL, BBC3, BCKDK, BECN2, C20orf141, CABP2, CCDC183, CCDC80, CCNT1, CD1E, CDC40, CDC42EP1, CDH7, CDHR1, CDIN1, CEACAM3, CELSR3, CEMIP2, CEP128, CEP135, CILP, CIMIP2A, CLIP2, CLSTN3, CMIP, CNTNAP5, COL6A5, CTNNB1, DCDC1, DCTN3, DDX6, DGKZ, DLG4, DNAAF3, DNAH17, DNAH5, DOCK1, DOCK3, DPM2, DPYD, DRD2, EP400, ERBIN, FBN1, FIGN, FLRT3, FUT5, FUT6, FYCO1, GALNTL6, GJD4, GPC2, GPR161, GPR84, H1-1, H2BC5, HEATR1, IGFBP2, IGFN1, IHH, ILDR1, IRS2, ITGB7, JAK1, KBTBD6, KCNG2, KCNH6, KIF6, KRT10, KRT72, LAMA2, LEMD2, LNX2, LRP2, MAP4K4, MAPKAP1, MIB2, MICAL3, MMP7, MPP3, MRPL21, MTMR14, MUC2, MUC3A, MUC4, MUC5B, MUSK, MYOC, NCOR2, NEIL2, NEURL4, NFATC1, NFIX, NIPA2, NOTUM, NPBWR1, NRAS, OR10K1, OR11H6, OR2AG2, OR2B6, OR5B21, OR6P1, OSBPL3, OTOP1, PABPN1, PASK, PCDH17, PCDHA2, PCDHA4, PCGF2, PDXDC1, PHC1, PIK3C2A, PIP4P1, PLPP7, PODXL, PPFIBP2, PRDM11, PROM1, PRR35, PTPRK, RADIL, RASGRP2, RIPK4, RNF123, RP1L1, RPS6KA1, SBSN, SCGB1A1, SEC31A, SEC31B, SERPINA11, SH3TC1, SIAE, SLC12A9, SLC16A7, SLC20A2, SLC23A3, SLC25A3, SLC25A5, SLC35G6, SLC36A3, SLC4A4, SPARCL1, SPTBN2, SREBF1, SRP68, STAT5B, SYNE1, SYNPO, SZT2, TACC3, TAS1R1, TFCP2, TGFBRAP1, TGM2, THBS1, THSD4, TLN1, TM7SF3, TMCC1, TPCN1, TPSAB1, TTC23L, TTN, TULP4, TXNIP, UNC5D, USP6, VPS18, WDR33, WNK1, ZBTB11, ZKSCAN1, ZNF319, ZNF341, ZNF343, ZNF668, ZNF676, ZNF71, ZNF710
Column: 41598_2023_46466_MOESM2_ESM.xlsx-P15-Gene_refGene
Caption: the median was 260 (SNV: 184, INDEL: 6; Fig. 1A, Supplementary Tables S1 and **S2**)  Supplementary Information 2

Paper: PMC10628257 (part 2 of 2)
